Paper: PMC7268886
Gene lists read by software from the paper's tables and supplementary files (Rummagene). Names were converted to human gene symbols, whatever the organism studied; row order is not kept.

Column: medscimonitbasicres-26-e923431.nxml--Name_1
Caption: as MOL000422 (kaempferol, degree=19), MOL005828 (nobiletin, degree=12) and MOL000358 (beta-sitosterol, degree=9), as shown in **Table 2**  Node degree of the drug–disease target networkMAPK8CASP3CASP9RXRBRELAMOL009386MOL007535MOL002058MOL000211MOL003266TIMP1TP63GSTM1GSTP1ALOX5CYP1B1VCAM1SELEICAM1CYP1A1CYP3A4IKBKBPON1PRKCACASP8CCR7VEGFA
Genes (22): ALOX5, CASP3, CASP8, CASP9, CCR7, CYP1A1, CYP1B1, CYP3A4, GSTM1, GSTP1, ICAM1, IKBKB, MAPK8, PON1, PRKCA, RELA, RXRB, SELE, TIMP1, TP63, VCAM1, VEGFA
